Paper: PMC4541602
Source: Rummagene, which extracts columns of genes from supplementary tables. Genes are given as human symbols even where the study used another organism, and not in the table's order.

Column: fpls-06-00650.nxml--Well
Caption: Table **1**  Molecular detection of ‘Candidatus Phytoplasma solani’ in tomato plantsF1F2F3F4F5F6F7F8
Genes (6): F3 ATP5PF F7 F2 F5 F8
